Paper: PMC8386719
Gene lists read by software from the paper's tables and supplementary files (Rummagene). Names were converted to human gene symbols, whatever the organism studied; row order is not kept.

Column: IANN_A_1967441_SM6836.docx-1-Contrast_concepts_vs_request_concepts
Caption: Supplemental Material  Click here for additional data file
Genes (6): C2, C3, C7, C4A, C5, C6
